Gene lists read by software from the paper's tables and supplementary files (Rummagene). Names were converted to human gene symbols, whatever the organism studied; row order is not kept.

Genes (239): ACTG1, ACTN1, ADAM12, ADAMTS4, ADAMTS5, ADH1B, ADIRF, AGTR1, ANGPT1, ANXA1, ANXA2, ANXA5, AP2S1, AREG, ARF4, ARHGDIB, ARPC1B, ARPC2, ARPC5, ATOX1, ATP1B2, ATP5F1E, ATP5ME, ATP6V0E1, BCAM, BMP1, BTG1, CALU, CAP1, CAVIN1, CCN2, CCT6A, CD276, CD36, CDH13, CEBPD, CERCAM, CHN1, CIRBP, CKAP4, CKB, COL12A1, COL15A1, COL18A1, COL1A1, COL1A2, COL3A1, COL4A1, COL4A2, COL5A1, COL5A2, COL6A1, COL6A2, COL6A3, COLEC11, COTL1, COX4I2, CSRP2, CXCL8, CYBA, CYSTM1, DCN, DDX21, DYNC1I2, ECRG4, EGFL6, EIF4A2, EMILIN1, EMP1, EMP3, ENTPD1, ERRFI1, F10, F3, FABP4, FABP5, FAM114A1, FAM162B, FILIP1L, FKBP10, FN1, FOS, FOSB, FRZB, FSTL1, FTL, FXYD5, GADD45G, GAPDH, GAS6, GJA4, GLIPR1, GLUL, GPX3, HDLBP, HIF1A, HIGD1B, HINT1, HLA-A, HLA-B, HLA-C, HMOX1, HRC, HSP90B1, ID1, IGFBP3, IGFBP5, IKBIP, IL32, ISYNA1, ITGA5, ITGB1, JUN, JUNB, KDELR2, LAMC1, LGALS1, LGALS3, LIPF, LMNA, LMOD1, LOXL2, LUM, MARCKS, MEST, MFAP4, MIF, MMP11, MMP9, MT-ATP6, MT-ND1, MT-ND4L, MT1G, MYL9, NAP1L1, NDRG2, NDUFB1, NICOL1, NME2, NNMT, NQO1, NREP, OSTC, P2RX3, P4HA2, P4HB, PAPSS2, PCOLCE, PDLIM3, PGA3, PGA5, PGC, PI15, PKM, PLAU, PLCE1, PLXDC1, PNKD, PNRC1, POLR2L, POMP, PPIB, PPIC, PRDX4, PRRX1, PRSS23, PTGDR2, RAB13, RAB31, RAI14, RASD1, RASL11A, RBP5, RCAN2, RCN3, RERGL, REXO2, RGS5, RHOB, ROMO1, RPL22L1, RPL39, RPLP0, RPS21, RRBP1, S100A10, S100A11, S100A4, S100A6, SEC61G, SELENBP1, SELENOP, SERF2, SERP1, SERPINE1, SERPINF1, SERPING1, SERPINH1, SH3BGRL3, SLC25A4, SMC4, SNRPG, SNX6, SOD2, SORBS2, SPARC, SPON2, SSR3, STEAP4, SULF1, TAGLN2, TCEAL9, TCF21, TDO2, TESC, THBS1, THY1, TIMP1, TINAGL1, TM4SF1, TMEM258, TMEM51, TMSB10, TNC, TNFAIP6, TPM4, TSC22D1, TSPAN15, TUBB, TXNDC17, TXNIP, UACA, UBD, VCAM1, VCAN, VIM, VIPR1, WFDC1, ZFP36
Column: Table2.xlsx-Sheet1-Unnamed_1

Paper: PMC13481203
